Gene lists read by software from the paper's tables and supplementary files (Rummagene). Names were converted to human gene symbols, whatever the organism studied; row order is not kept.

Genes (1765): PSMA7, TNFSF15, MAFA, SCN2B, XK, LTB, CLDN6, VDR, SNRPB, TNFRSF4, SLC39A5, CD59, CNOT11, ASS1, XYLT2, AKR1C1, FLRT2, DPP6, CDC6, TNFRSF1B, BGN, H2BC11, CHD5, NEURL1, CHDH, TLR1, NDUFC1, KCNH2, PRODH, STIM2, CTNNB1, HPN, RHOA, HLA-DPB1, RAB17, HPCA, NDUFA6, GSTO1, SRCAP, CD276, TEKT3, LAMTOR3, DGAT2, ACMSD, SOD1, SLC1A3, STAT5B, P4HA3, CDK5R1, IFNAR1, AGTR1, SOX11, IL1B, MAP3K1, LCN2, IL20RB, H4C12, ZBTB17, ACOT1, GIPR, NDN, CEACAM1, GNAI3, SFRP2, PIK3R6, PF4, PPARG, SREBF2, ATP6V1E2, ZNF431, ATP2B4, PCSK9, PSMA2, SLC12A3, PPP1R37, SNAI2, NTSR1, NPHP3, DAO, RHOJ, CD163, GNPNAT1, ART4, MYT1L, EREG, BCKDK, TRIL, ANXA1, ABCA7, PDZD7, PSPH, TRPC3, TRAPPC2, SLAMF6, NREP, RAB23, LRP8, ARRB1, WNT11, CAMK4, SHANK3, CHUK, NOS1, GNRH1, CCKAR, GALNT4, SLC67A1, LAMB3, CCNA1, ASAH1, ACADS, GRIN1, PDGFRA, PLA2G5, TP53INP1, KIF5A, MAP2K7, AMD1, SUPT3H, MARVELD3, IKBKE, SUCLA2, ASL, CACNA1D, GNG7, H4C4, WNT5A, GORASP1, DYNC2LI1, TOP1MT, HCK, TBC1D10C, ADCY8, LIF, RPS27L, H3C15, TSPAN33, NDEL1, SLC26A2, ATP6V1G2, KAT8, CNGA4, COX6C, OXCT1, CDKN1A, TFDP3, MSX1, ZW10, TTC8, MX1, EXOC1, PRKAA2, MAP1A, AMTN, EZH2, TLR4, NFATC4, CALCB, SMAP1, PRKCD, GSTA1, EVI5L, ABCC5, IFNA6, GNB1, IGF1R, TBL1X, GSPT2, RPS6KA1, IZUMO1R, EIF3H, WNT9A, HLA-DQA2, CAPZB, P4HB, MMP13, MSL3, GNG11, WWP1, CHD7, HLA-C, E2F1, FOXO1, GRHL3, CCL22, PSME1, MAPT, PRLHR, CD80, KIF4B, CUL2, METTL14, SEL1L, DLGAP3, FZD5, SH3GL2, ETF1, CDC14A, CHMP4A, FGF19, DNM2, VPS11, KPNA2, LHX2, STK39, HSD17B8, RPS28, GSK3B, ANKRD27, NUP214, ZAP70, COL1A1, UBE2Q1, DDB2, DMRT3, AKT1S1, MMD2, NOTCH1, CACNA1C, NEUROD2, MLPH, COX4I2, MAML1, ARFRP1, TMOD2, KCNG4, ELP4, PPP1R3D, TTL, LCE1A, PDCD6IP, CCND1, LYN, POLR2A, GZMB, MIA3, BMP2, GPER1, H3C4, VLDLR, CHMP2B, SLC7A11, TLR2, RAB10, PPEF1, VGLL2, CDH13, CABIN1, BLOC1S1, RPS6KA5, SPRTN, MAPK12, TLR6, NGFR, EDAR, CD5, PLN, ADAMTS1, DOK7, CNTD1, USP37, KIF26B, STX1A, AGMO, MTMR6, SYN1, CRIP2, KRAS, MYLK, MYH10, FZD10, CNBP, SLIT1, TADA2A, CYP7B1, CLCF1, FOXP3, PTGER4, AHCY, FGFR1, CYP26A1, MAP2K1, INPP5B, CCAR1, PSMD9, GRID2, ACVR2B, SLC6A17, H4C13, HGS, PKD1L1, CD36, PTEN, EN1, SOX3, U2AF1, ANKRD1, PGLYRP4, CRABP2, SPON2, TEK, TPI1, IFI16, PDX1, INSL3, ARFGAP3, LOC102724197, LCE1D, KAT6B, MUCL3, ANAPC7, ACSL3, TOX3, CSPG4, TXNL4B, XPOT, LDLRAP1, CFB, OR2J1, CADPS2, ABHD6, OGG1, GOLGA2, GPSM2, AFAP1L2, CLVS2, ARPC4, DAZ2, PIN1, ADK, RHOBTB2, MFF, EDNRA, ADGRE2, UBE4A, TMSB4X, TNS2, TBX1, GAPDH, EIF2AK4, SALL3, INSIG2, RAD54B, KIF3B, GUSB, PIK3C2A, F2R, SNAP25, TLN2, REG3G, E2F4, TUBB, ABCG2, ADAM2, HSD3B1, VIL1, HSD17B6, MRPL24, RPLP1, CD83, TRIM8, POSTN, PAFAH1B2, VRK3, GNPAT, EDNRB, FBXL14, ADRA1A, TIAM1, CRK, TRAPPC6B, RIMS4, ARK2N, CCDC124, MORC3, PRKCB, BLOC1S6, TMC1, TRIB2, ARL2, STAG1, NCOA1, UGT1A1, DYSF, TMOD3, PDE2A, NSD2, PDLIM5, TDRD1, CYCS, ASRGL1, BET1L, TRPM2, HCN3, CD300E, SLC36A4, SEMA4C, DPYSL2, TOR1A, MYO1C, PRKACB, CRB3, CALR, AK4, BMP5, CASP9, FOS, ASPH, NAMPT, PIK3CG, NCKAP1, HMGCS2, SLC6A11, HSF1, CLPB, RAC2, LATS1, MGAT1, PGA4, TNFRSF19, H4C6, CSNK1D, DLX6, ADRA2A, TONSL, GNB3, CHRNA9, ACD, APC, ABHD3, NDUFS3, KLHL41, AP3D1, GPC1, H3-3A, GNAS, SET, GALR1, KIT, TBP, SLC8B1, PIP, SDCBP, INPP5D, SIX1, MAP3K11, PCID2, ROBO1, FIG4, PLSCR1, STK40, SPTLC2, SLC17A7, NDUFS2, UBE2D1, ACTN2, GDA, RGS9, PPARGC1B, ANAPC11, C2CD3, PAF1, CEP41, RPL35A, SZT2, SYT16, SHMT2, GLDC, TMSB4Y, SMG6, TRMT9B, LILRB3, EMX2, RPL18, SUPT4H1, CLRN1, CSRNP1, TPR, ALKBH5, SELL, PIK3R2, IRF2, CACNB2, MAP3K12, ATP6V1C1, CCL26, HIPK3, FUT2, INO80, GOLGA5, SKA1, ATP1B2, COG2, BHMT, ALB, BCL9, UBB, ARIH2, BMPR2, ARRB2, ADARB1, KCNMB1, GFI1, KIF3C, RAPGEF3, SHMT1, FANCA, NSMF, CCT7, SMC1A, IL12A, HIPK2, COX15, UBE2B, OPRK1, CBFA2T2, SF3B1, TRPM3, RNF125, S100A8, OAS2, HOXD1, MEIS1, DCLRE1C, SLAMF1, SLC26A3, GLMN, CLDN24, INSM1, FGF9, PTPRM, SNUPN, DAAM1, STK3, BNIP3, FBXO44, JAK2, NCALD, HERPUD1, EPYC, ABCB6, EP300, BCL2L2, GAR1, CGRRF1, RUVBL2, STK38L, PISD, SEH1L, HSPA1L, ZWILCH, APPL2, MADD, AR, GPM6A, CEND1, GIGYF2, ZEB1, CD226, CD79A, SMARCB1, CNOT3, OSM, PTPN5, FUT8, CARM1, SLAMF7, TCHP, WDPCP, DVL2, RRM2, GPR4, POLR2C, XBP1, ATP13A2, GRIK2, ATP6AP1, ZNF675, INSL6, BRCA1, CBY1, SIRT1, ARHGEF7, ALK, H3C13, ARHGAP39, COL2A1, CALM3, CCT8, TC2N, ARSA, IL5, PEX12, MAPK1, GPR26, RNF138, COMP, PTPRF, DPYS, TUSC2, LOXL2, C8A, BAG4, SPTB, H1-8, NUBP1, NUDT1, HEY2, THY1, H2BC3, PTN, CENPK, NMT1, IL1R1, FBXO2, PEMT, NPLOC4, HMGB1, ABCD2, INTS13, NKD2, SPN, PPP1R8, AMIGO1, ABCA1, CYP8B1, SULF1, RUNX1T1, PDE6H, DHX29, WT1, C2CD4D, ITGA5, NLRP2, EFTUD2, LSM14A, SHC1, MTOR, COX5A, MSH2, KDR, TMBIM6, CLDN5, DDR1, NT5C3B, PAK2, HK1, EXOC4, DMRT1, RPP38, EPHB1, CYBA, BMP4, TAF12, PSMA6, KIF13B, IL7R, RPS6, ABL2, APAF1, CEBPB, MYO7A, PAPPA, ELP3, RPL24, RIN2, DLX5, CTDNEP1, UVRAG, KCNV2, THEM4, CUL4A, AMY1C, VSIR, NEO1, UBA52, REST, TEX14, TREM2, PCBP2, ESR1, BAZ1A, PSME2, PLA2G7, STX8, SDHD, GNB5, IMPA1, STK36, PRKAR2A, RAB12, RAP1A, SMC6, FGG, RPS6KA2, SEC24C, JPH2, CHMP4C, RILP, CENPU, KDM2B, MDFI, GCGR, SRPX2, WDR5, STAT5A, AMER3, CDH1, TOP2A, COX7C, CSF3, KNG1, TRIM72, RRAD, MXD4, ENC1, RPLP2, HIF1A, RANBP2, CUBN, SERPINA5, APOE, MAP9, CDC42EP5, NGF, CEP350, NTRK2, CAV3, C9orf72, CEBPZ, COX10, MAPK11, PRKAR2B, SEMA4B, TRIM63, SLC16A11, NTRK1, TDRD9, GLRA1, GK, CTSF, ENO2, PGP, KERA, TWF2, CABP4, FBXO38, TSPYL2, MAP2K2, MTMR1, SLC35C1, PLA2G2D, DRD2, COG3, SV2C, TBC1D30, SLC4A4, IRS1, RBSN, MAS1L, ORC6, DPY30, RNPS1, GABRR1, PIDD1, MRPL30, PLA2G12A, CERT1, SLC26A1, NME1, MAZ, MCM3, ARL6, PRIM2, CDK1, XRCC3, HORMAD1, SIRT5, KDM4C, PSMD11, PPIF, RAB11FIP1, MICAL2, REC8, NCAPD3, ACER2, TESC, PRKAA1, PROS1, EIF3F, VAMP3, TUBA4A, SPTBN2, NME8, CARMIL2, EBI3, LPL, OGN, GZF1, TP63, CCNH, ADA, GSK3A, SLFN14, H2AC17, PLCXD1, GRIA4, POU4F1, CRYBA1, MRPL11, CCL7, SNX9, ARL13B, HES5, DNAH1, NHERF1, NDRG1, PIK3CB, WRN, PSMD2, IFT122, CD34, KCNK2, GPC6, SBDS, SSTR4, ZEB2, RTN4, TMOD1, NOD2, ARSD, UBE2A, PNP, ERAP2, WDR77, CPSF2, ZNF280B, CLDN8, HAUS5, CPE, CRYZ, SLC44A5, FAM13B, APBA1, PPARD, RPL3L, E4F1, E2F5, NOTCH2, IL13RA1, PLCB1, PTPN3, FOXC1, VSNL1, ARID4B, BTG2, AVPR1A, LYST, INSR, ANKIB1, IL2RA, GRIK5, TBC1D3B, PLAC8, KCNN2, RAB2B, COL11A2, SMAD1, PLA2G1B, MPC1, DUSP4, DPM1, PIM2, ZNF473, SNX12, VEGFB, OAZ3, ATP6V1E1, SIRT2, KCNA1, SOX2, NPC1, FGF20, CAMK2D, SMDT1, AUTS2, RS1, CALCOCO1, CIB2, RANGAP1, NAT16, HDAC2, CD2, LEMD3, AKR1B1, G6PC1, SNTA1, ECM2, SALL1, GJA1, ATF4, FGD5, SYNPO, CXCL12, SRGAP2, EGFR, GNGT1, ATP6V0C, RHOB, AP2M1, CDC20, MDM2, EYA4, SEC31B, RAB38, COX7B2, BUB1B, CCNG1, RORC, HLA-DRB1, DLL1, TLN1, PSMD1, PKD1, GDNF, ITPR1, OR5L1, PSMB1, AKR1D1, INPPL1, ECPAS, CX3CR1, ALDH5A1, APOA1, ACAD9, MAX, P2RX7, CDKN2A, ABR, NLGN4X, RPL22L1, GRIN3A, CCR7, SEMA4D, PSME4, OR7D2, NEIL2, HAP1, KCNC3, HIKESHI, ANG, OIP5, NKX2-3, CHMP1B, SLC8A2, DUSP14, LMOD2, SRF, DCTN6, SUDS3, ATP2C1, NEUROG1, CLIC6, KIR2DS1, FLT3LG, CCL5, LRRK2, TNNT2, C7, PTK6, NELL2, MAP3K5, PDE4D, AGPAT4, HSPD1, LAMTOR2, LRP5, NIPAL2, RYK, HDHD2, CTNND1, RABAC1, PRMT5, DYNLL2, CTNNA2, TSC1, RPL18A, ITPKB, TYRO3, AHI1, SH3GLB1, H3C2, ZNF543, CHFR, SERPINF1, WTIP, SIAH2, RAB27B, NFATC1, NAGLU, ITSN1, PRKCA, RAB4A, SLC44A2, ITCH, HSPA2, SLC9A5, WNT7A, ONECUT2, NDUFB1, WNT7B, VEGFC, RAB29, ADAM21, AGT, AKT1, ZFAND5, KCNQ2, UBE2I, RAD9A, AFG3L2, TIRAP, FGF2, COLEC12, CD24, PTPRR, D2HGDH, ESAM, SLC12A1, KRTAP19-5, TOMM20L, HLA-A, EID2, FGF10, CPQ, MAK16, GPLD1, CARD14, LEP, SPTA1, ARHGEF37, KCNQ5, KIF2A, ADCY10, LGALS9, MTMR14, PGAP2, DNM1, HGF, ADD2, LONP1, PIAS4, GCLC, F10, SLC34A3, GPR119, INTS3, GATA2, TMED9, NLE1, POLR3B, FNDC9, PHKG2, GABRR2, NSD1, HCN4, PIK3R1, M6PR, IFT56, OR10P1, CCL17, BBS7, GOT1, MRPS22, SLC22A4, DOC2A, TSPY8, PLEK, MKKS, MBD1, SYVN1, PCDHB15, CHRM1, DMAC2L, HDAC5, ELOVL3, PI3, NXF1, BASP1, ZFP36L1, GNG13, TICAM1, MT3, FBH1, SMAD2, AKAP8L, TARS2, CXADR, DCBLD2, DDHD2, HLA-DPA1, IRAK1, SYT7, BLOC1S2, TICRR, PPT1, LIAS, TCF21, EDN1, PSMB7, AOC3, ANAPC15, APP, SLF2, EIF2B1, ING4, SFRP1, NSUN5, FLOT1, SLITRK2, CUL7, PRSS2, PARP11, ASB2, RPS15A, SPAG9, SWAP70, DNAJC13, HLCS, MACROH2A1, SUFU, CEP95, KIFBP, PLK3, CD3D, ATP1A1, TERT, SCNN1A, PELP1, QTRT1, SMYD1, MYOD1, RNF207, GPHRA, ZNF706, SLC7A2, TMPRSS2, NRK, GH1, MRPL35, INPP5E, FOXO4, PRPF19, EIF2AK2, RPS4X, DYNLRB1, ARC, LSM6, TRPC7, CYP26B1, POLR2H, TAX1BP3, COG1, FAM89B, CALB1, JUP, NKX2-5, EXOC2, ACTB, SPOCK1, ORC4, NRXN2, CYB5R4, KCNAB2, SNRPD3, RAD21L1, DIS3L2, FABP5, HAND1, DVL3, SKOR2, BAX, LDHAL6B, CD4, B2M, IRS2, CACNG2, MMP25, NSUN4, ITGB2, SERPINF2, CEBPA, FEZF2, SMO, MGST2, EML1, NANOG, SLC11A2, GPR68, TBX20, OTUB2, MTMR3, PKD2, SLC23A1, ATP5F1A, ERN2, CLIC4, ATP1B1, ADGRD1, PRKD1, MAPK15, ANXA3, TNFSF9, HIBADH, MRPS7, NEK6, ECEL1, RPS26, TRPA1, USP8, RPL13, RAB7B, CDC45, PRDX1, TRAPPC6A, HIP1R, PTGER3, PIGL, TNF, FOXP1, UBE2N, DUSP1, ISL1, FOXA2, TFDP1, NKX3-2, DISC1, ACACB, CYP4F2, ANXA6, FARP1, TEAD1, SORBS1, YY1, SYT3, PECR, MTTP, ADORA1, CD93, STX18, VAV2, ITGA9, TIPE3, NEXN, PPP1CC, ERP29, STXBP2, KMT2A, TRPV4, MAP6, NID2, KHDRBS1, WNT10B, CLDN18, EHD4, FCER2, DCLRE1A, RPS10, CDKN2C, SRI, PTX3, VTI1B, CALY, CNGA2, MAPKAPK2, HOXA1, PPP2R3A, UCHL1, CAV2, PARVA, SETD2, CACNA1A, EEF1D, STAP1, NTS, NKAIN3, PHF2, CXCL14, C3, CXXC5, IFNA16, PRKDC, VAPA, NME2, RNF2, GJA10, LHX1, VPS33B, EPB41L5, HACD1, CLIC2, IGBP1, DEGS1, CD14, CORO1C, TDRKH, STX17, PLAGL2, PAX2, NDE1, SIVA1, DEFB125, TIPE2, TRIP4, MEIS3, TNNC1, ATP8B3, LTBP2, CDY1, SF3B5, GRB10, ZYX, BDKRB2, LNPEP, HSPH1, ATG5, REG4, OR2A7, H6PD, CD74, ALDH9A1, PRKD2, UGT1A8, FUT7, SEC13, HSPE1, SNW1, SOX9, LHB, USP44, PARK7, SV2B, CFAP20, SYT4, PSMA8, WRAP53, TRMT1, HELB, SELE, CEP162, P2RY11, ACTRT1, IDI1, FCER1G, MDM4, BBC3, IFNLR1, NR2F6, TOM1L1, ATP5F1B, ZNF335, DAXX, CD27, ABCC4, SERPINE1, RHOC, ST8SIA3, ABL1, NKX3-1, ABI2, SLC17A1, DLG4, S100A12, NEB, RARB, RPS3, IGDCC3, NCEH1, CNIH4, CASQ2, FES, PTPRA, FZD4, GAPDHS, MYH13, PPP2R5D, ALDH3A1, PRNP, ENPP6, MSH6, RIGI, CCL3L3, ABCB11, TNFRSF10B, NCK1, EOMES, PTPN6, SMAD4, ARID1A, IL10, BATF, BMP15, SMARCE1, PCGF2, FKBP1B, CALM2, PTK2B, HEXIM1, OVOL2, HSD17B2, NRF1, AGXT2, WNT4, XPA, EPN3, CYP21A2, SVIP, IFNA14, HCRT, FCER1A, PKN2, ROBO2, SLC7A3, EYA1, RER1, SGK1, HNRNPM, CNTN2, FAS, TBXA2R, SNAI1, KCNA2, TNFSF11, ANXA11, NRG1, PLA2G4A, RPRD1A, ALDH1A2, GTPBP1, SCGB1A1, LVRN, NOP58, VTN, GSX2, PLAUR, RAB6A, SLC25A5, STXBP1, TBC1D32, RPL39, PPM1B, RBM8A, SLC16A6, PDGFA, RAB31, COL8A2, SPIDR, GRAP, GRK7, NR4A3, KCND1, WNT8B, PSMC5, HCN1, ISG20, CDH15, ADIPOQ, RSF1, DHRS7C, ALDH1A3, HSF4, RBMS3, COX6B1, ACADM, LMO4, PEX6, CBX6, PINK1, DDIT3, GNB4, COBL, ADCY6, RUVBL1, CCR5, DDIT4, ADAM15, INTS14, GTF2F2, RAB11A, FGF16, ANO1, ADAM8, CASP3, LUC7L, TFAP2D, TGFB2, SPOP, CUL4B, VPS13C, LDHA, CAT, MMP14, PLA2G4F, IFNE, KCNJ2, TNFAIP3, EDC3, RPL12, NCAPD2, INHA, RB1, GADD45B, PLCG2, COA1, PSMD14, WNT3A, ROCK2, DENND1B, SPOCK2, RAP1B, MAD2L2, EVC, NEU1, NFKB1, ITGA3, CPLX1, GNAQ, GJA5, PAM, VPS36, RPA2, NODAL, UBC, SLC26A9, POLR1E, KCNIP2, LAT, RAD23B, H1-1, ATP5F1E, FEZ2, HSP90AB1, VAMP2, CLN3, SULT1E1, TP53, GHRHR, APC2, GATA6, TBC1D10A, ANXA2, DDX11, CARD9, PLXNA4, NLRC4, WASHC1, SLC45A4, MYL3, COX17, EYA3, ARX, FUNDC1, SDC3, RAF1, RAB21, ATF6, HJV, PARD6A, MPPE1, CEP192, MTMR4, BTLA, DNM1L, GHSR, ATG16L1, IL21, DUS4L, ULBP3, PML, WAS, NDUFA2, PTPN22, SPIRE1, ATOH1, ILK, ATP8A1, RPL36A, MED24, PTBP1, RPS6KB2, ERCC1, PARN, PHF20, F2RL1, RTN4R, SLC4A8, GABRG3, MRE11, ACTR2, HTR1B, SALL4, CRHR1, LAMA2, IFNA17, CLCA2, PRDM2, CRX, MAP2K5, CDH4, TPM1, TRRAP, SPAG6, BID, OPN4, PSMC6, OVGP1, KCNA6, TTYH2, GREM1, MUC5AC, KCNT1, SYT2, ADAMDEC1, UGT2B17, H4C9, NT5C1A, TRDN, TCOF1, NOG, CITED1, BRAF, CCNL2, DAPK2, COMT, HMBOX1, RYR1, DTNA, DTNBP1, VPS4A, TRIM31, OR10A7, SAP18, ESPL1, MED12, AIF1, MBOAT1, EPHA1, SKI, CYP4V2, ELOVL1, GRK2, LGALS3, DHFR, NKIRAS1, IFNAR2, AURKA, PSMB11, MAPK3, LLGL1, CCL13, OR8J1, SLC9A1, H3C7, C1QBP, ADRB2, BEST1, SLC6A9, RNF41, RDX, PYCR2, ZNF451, PRKCG, SPINK5, CSF2, PGLYRP1, CCAR2, MEP1B, CALCA, RPL35, CSRNP3, COPG1, NEDD4, MAP1LC3B, TCF7L1, HMGA1, VAMP8, LRRC4B, MC2R, SMPD4, INSIG1, CRH, CD6, RIPK2, HSP90AA1, VPS28, CES1, RAC1, CENPT, BMP6, CORO1B, CNTF, IL18, CCL3, BCL2, MAPK10, UQCRFS1, TCP1, PSMD6, PLRG1, GOLPH3, PPP1R9B, RIMS1, IREB2, PSMB3, ENG, ICAM1, EID2B, CYP4F12, PDGFB, HAS2, TUBGCP3, AXIN2, PRKACA, SLIT2, MACF1, RCE1, HMGCS1, ADH5, P2RX4, NPFF, C1orf210, RNF168, COL3A1, MEF2A, PTPRC, CNOT12, CTBP1, SLC25A13, MTG2, AK9, APOBEC3G, DDX43, GHRH, SAV1, TOMM7, CC2D2A, MAN2A1, NHEJ1, KLF4, MADCAM1, SEMA3B, BIRC6, HLA-DRB4, TNRC6B, CHRNA2, CLASP2, FGF23, PFN1, NKX2-1, ID1, ARHGEF40, YBX3, OR51I2, ERCC5, PRKAR1A
Column: pone.0200003.s006.txt--Unnamed_72

Genes (1757): HSPA2, STAR, SIX5, EPOR, ENTPD8, SLC22A17, TMEM115, ODAM, CHRM2, PEMT, SMAD2, PEA15, ARL6IP1, ANKLE2, UCP2, UQCR10, BARHL2, PIK3R4, SACK1A, NUP37, GBP1, SLC39A10, RAPGEF3, VPS36, BTG2, MAPK8IP1, NPC2, PTPRD, H1-2, TUBA4A, PCP2, NDUFB8, RAG2, XCR1, CHERP, NOC2L, BCO1, ARNT, OSBPL5, SLC8A1, GATA3, SIRT2, EVI5, GABRR1, C8orf44-SGK3, IFNA21, PSMC1, SCN1B, BCL11A, CTSK, PDE4D, ILF3, COX7A2L, CCL3, EXOC8, ACE, CDKN1C, PLEK, UNC119, SNX14, KLF2, PLA2G1B, BBS1, CSF2, SKIC8, LILRA4, CD55, OCA2, BBS2, DHFR, CA8, MACROH2A2, FGF1, PCDH7, TLR2, ACTN2, MRPL55, ADAM9, SOST, SQSTM1, SNX4, MUC1, PPFIA4, KDM3B, TNFRSF18, ANKRD33, BRCA1, SARDH, MICAL2, CHRNG, GOLGA2, RPS4Y1, CENPK, NRIP1, USP21, SLC22A5, WAS, PAX9, DGCR8, SERPINB12, GNGT1, PARP3, AGXT, CD79A, ENC1, HDAC3, ABCC1, CYP7B1, CLIC4, PROX1, SYTL3, CUL3, TP53I3, ATP8B1, GALNT12, MLST8, PROM1, FBXL7, PSMB9, NME1, ATP6V0A1, TNFSF12, SLCO2A1, PLCG2, BLOC1S6, HOXC10, CCNB1, FLRT3, TRIM9, BCL2L11, CCL24, INHBA, LTA4H, COL4A3, L1CAM, DEFB128, USP34, TAF1A, COPE, STX16, TNFSF13, TERF1, LIMK1, CHUK, MKKS, LMNA, ACER2, GAS2L1, SEMA7A, LCP1, DEFB118, CYP2D6, UBE4B, LIPC, HCN1, CKB, MACF1, CHMP1B, CITED1, DAP, CNOT9, FGFR3, SUPT5H, KPNA3, DUSP3, SIGLEC16, BDH1, ATG4A, HARS2, PSME4, BRIP1, RPS28, PRMT7, PYDC1, PSMD3, CD46, OSBP2, ADIPOQ, CGAS, EIF2B4, GALK1, GAB1, SNAP25, H3C15, SLC25A22, NR1I2, E2F4, LIPH, RP1, IFNA6, UBE2S, ELL3, FOLH1, HLA-B, RTF1, SLC24A5, RYR2, NSG2, PPARG, WNT10B, PRNP, CD63, NGFR, LEF1, PSMA3, MRAP, CPLX3, GHSR, ZAP70, HSPBP1, CUL5, FRMPD4, PSMD2, GCG, GJB6, RPS6KA4, PAXIP1, CD4, IL4R, SEMA4D, RARRES2, H4C1, RTN4RL1, BMP15, CD1A, KCNAB2, SULT2A1, INPP5D, STAT3, FZD10, TLR7, MYH9, CAMK2D, GABRB3, EGR1, ATP6V0D1, CACNB2, ACOX3, PPP2CA, NOTCH1, LPCAT2, S100B, GCC2, SMARCB1, GPER1, YME1L1, DHX8, NRAS, AKAP5, IL18, HUWE1, KCNQ3, BLZF1, PLOD3, MUC4, RIOX2, MAPK14, CSGALNACT1, APBB1, CDC27, GRIK1, MRPL1, METTL3, SCX, ACADS, CALM2, NDC1, CALR, FAS, TIMP3, ATR, GRIK3, RB1, NR1H3, ANXA5, WNT1, GCHFR, CAMKK2, DDB1, REXO4, DENND4C, RAB3IP, LUC7L2, GSTO1, KLHL13, GRIN1, CCKAR, FAF1, ARPC1A, MYO1D, BMPR2, GSK3B, GBA2, GCNT4, H1-4, CCNT2, H3-4, CYP2W1, REV3L, CTNS, TAF11, POLR3B, AXL, PLN, CES5A, GPR55, RPS27L, GRM4, TTYH1, RAP1A, UBE2C, CFDP1, WNT16, PDCD2, BCAT2, SUMO1, SLC7A10, AZGP1, SLC35F6, UBE2R2, TMED9, HCK, DEFB103A, SORL1, PIK3CD, TSEN54, NTRK3, TRIP6, MLXIP, PTGER3, CAMK1D, PPP1CC, CCL19, HDAC6, OVOL1, GZF1, RASD2, TBC1D3H, SKA1, PAG1, ARHGEF40, AP1S2, PIGT, ADCY3, P2RX6, SLC45A4, EDIL3, NSDHL, LPIN3, CBX7, CNGB3, NFATC4, PLCB1, TLK2, FGF18, RPF2, GAL3ST4, PSMD8, SPNS2, MET, LLGL1, PDE2A, OPRK1, ERP29, RPP25, ETS1, PSMD11, PSMD5, KCNJ1, IGF2, MCFD2, LDLR, CALM1, BNIP3, ANXA7, AP1B1, ENTPD2, RAB34, TUSC2, TDG, CHD5, COXFA4L2, ANO2, SUFU, SLC6A4, TFDP1, TTK, OR1B1, PRKG2, EGFR, AHCY, SMAD5, NFAT5, AURKA, HSPA1A, AGT, SPACA7, IL23R, MCM4, NMRK2, AEBP1, DNAJC5, HOGA1, RAF1, RNF31, RTN4, GMNN, MALT1, KLC2, PACSIN1, DDX5, PARL, NECTIN3, PSMA5, BYSL, EFNB1, HLA-F, GCGR, SLC5A6, MDM4, RGS22, MC3R, UNC13A, NTRK1, RPL19, GBF1, LRFN4, PHYHIP, GUCY2C, HFE, PUDP, NUP210L, CLCC1, NLGN3, ASPH, PDGFC, IFIT2, B9D1, BIN1, ELOVL5, TBX5, JMJD6, GCAT, IRX2, HCN4, SLC7A11, CUX1, TBC1D23, SALL4, SLC9B2, PFN1, MKNK1, KRT83, PEX3, CYP26B1, CDA, GPD1, CLK2, NRP1, ACOD1, MAPK3, AHCTF1, EPB41L5, CCNF, ZNF318, DAXX, SMPD3, VAV3, ANK2, TRPA1, MAP3K3, CDC23, TTN, NHP2, CX3CL1, ELL2, SFN, ARSB, ASIC3, NIPA2, CTDSPL, GPRC6A, HSP90AB1, SOD1, CCN1, USP17L8, TRAF5, UGT1A4, CDC42, CYP24A1, H4C14, TLN1, KMO, CREBBP, SCN5A, MXD1, ZP3, FGFR4, TRIM17, LRRN3, SPTBN1, RBSN, DAG1, SDCBP, TG, TPP1, FOXO3, DSP, ID1, AMY2A, SLC44A5, ACSBG2, UVRAG, CTDSP1, VCL, C1QTNF2, TNFAIP1, KIZ, OR1L6, SHROOM3, NFKBIB, BMP4, PAX8, BTK, XAB2, SNRPE, SLF1, ZBTB16, KIT, WT1, PINK1, NDUFS1, IL2, MYOC, APOE, IFT43, TTC12, HSPA5, DMTN, PRKAB1, UBE2K, H4C12, FUZ, KRT1, LILRB1, EIF3F, ADRA1A, CHMP3, TXNIP, GPI, MTRR, ENPP4, USP9X, CASP3, POLR2B, ITSN1, EEF1AKMT2, EFNA1, VPS28, PTH, TMEM225, CTH, BIRC6, AGTR2, NDEL1, CDK6, PSME3, TMEM203, KANK1, PDPK1, GLI2, RPL7A, TUBB, RNF8, IQGAP1, PNPLA2, DAPP1, CSNK1E, NDUFB7, HMGB1, IL4, PARM1, ALDH1A1, TRIM24, RPS27, IL12B, FBXO38, ATP5F1C, EIF3I, SENP6, NPHS2, VLDLR, MAPKAPK3, CLSTN2, SWAP70, FABP3, CHEK2, SLC19A1, NHEJ1, FZD7, GCLM, ISL1, SOS1, SLC16A1, COL12A1, FGFR1, RPP21, FOXA2, ERCC2, PAQR8, FKBP7, NDUFS7, HNRNPU, CXCL8, DLL4, NDUFS8, TACR2, SLC25A24, PKIB, LHPP, RSPO2, TBC1D24, TGFB3, SYK, ISCA1, CYP11B2, SYT16, ACE2, EIF2B2, DLL1, RUBCN, RPUSD1, PPP3CA, VCAN, TCF7, RTP2, CSK, SOCS5, EIF3M, TPM4, WNT4, AGTR1, BRF1, ANXA1, ZNF385A, HAVCR2, FAP, PIRT, APBB1IP, GSDMD, DVL1, ERRFI1, VPS41, EIF2S3, INPP5B, EIF4A1, RING1, ATP5MC1, ACSL3, PKD2, MESP1, CHD2, UBE2J1, HEY1, PFKP, SLC6A18, RAD50, WNT9A, ZBTB46, ABCA9, HLX, TNC, FUT1, TCF15, BHLHA15, SHOX2, ERAP1, KIF9, BDNF, PPP2R5E, SQLE, TDP2, NBN, CACNA2D4, RAC1, HTR1B, HNF4A, WEE2, NAA15, PLCG1, DNAAF1, TUBD1, ATRIP, SCARB1, NFATC1, TRAPPC1, SRI, NFKB1, TMEM74, ALDH1A2, KCNK4, CEL, ATP6V1C2, UBQLN2, PIH1D1, MAP7, LNPEP, FGD4, GNRH2, NKX2-1, CTDP1, PRPF18, GPX3, RIN2, PPARGC1B, BAIAP2, PHF19, DCAF7, PARP4, CD3D, PSMC4, SLC30A1, CHD8, CAV1, ZNF580, ERCC1, LTB, TNN, POGZ, STK10, MYOM1, DGAT1, S100A7, SPARC, VAV1, P2RX7, GCH1, ILDR1, SRGAP2C, VWA8, TGFBR3, SMC3, RICTOR, PLD2, PCM1, RMC1, BAK1, CDX1, EIF5A2, ACSS1, ACSL1, DMD, BCL2L2, ATOH1, ABL1, HCN2, PRKCI, GCSH, CSTB, ITPKC, TSPO, PSMB6, NSF, DEFA1B, ARSH, PSMB8, WIPF2, WWP1, SEMA5A, SFRP1, GAS6, SH3GL2, CATSPER1, EIF4E, FHL2, NDUFS5, CLN8, SPP1, SIGLEC6, ADD1, NUP155, RPL41, OASL, NACC2, BMP1, HIF1AN, MRPL28, VEGFA, DRD4, CD226, AGA, INSIG2, BAG3, VASP, FKBP15, IL12RB1, IL13, AGTRAP, ZSWIM9, RRS1, FHL3, EHD1, SRSF6, MRAP2, NABP2, MOGAT1, GPS2, MRE11, NTN1, RPL39, ST8SIA5, AQP6, TCIRG1, ALG1, GPS1, CAMK2A, DVL3, PDHA1, AIRE, TFRC, SH2B1, FMOD, BBC3, LHX8, RIPPLY1, CD5, IL6, COPB2, OR2A42, RAB7A, SERPINA10, TNFRSF4, PTPN1, VIP, SHROOM4, KLHL34, SIX3, CATSPER4, PIWIL2, RELN, MDH2, P4HA1, SLC9C2, PSMD12, MT3, CFHR5, NPPC, TSC1, TJP2, SLC24A4, BRAF, SHISA5, EDNRA, RPS24, FGF10, PRDX1, NCK1, NUP42, CAV3, SELENOP, PPP2R3C, CD2, GSTP1, TAC1, PSPC1, HSD17B12, TBC1D30, EPO, ILDR2, TGS1, INSR, SEMA6C, ARL8A, SULT1A3, CEP290, HJV, GUCY2D, BAD, GNAQ, TMF1, FOXF1, POMC, MLNR, PXDN, CDHR5, FLRT2, SLC6A17, PRDX3, MDFIC, PGAM4, GNL3L, NR1D1, ELOVL2, TWSG1, TFAP2D, PIP4K2C, NOX4, TNFRSF13C, CDC42EP4, ANPEP, ZDHHC20, TGFB1, FKBP1A, SPDL1, UNC5D, NR4A2, PFKL, ORC4, CACNG5, MIB1, RPS23, IL17B, BAAT, MED30, DUOXA2, ARL3, DCTN5, HLA-E, HLA-DRB1, ICAM1, DSCC1, HDAC4, CYP2F1, MMP7, CBFB, PIK3R3, TNNI1, SEPHS2, A2M, SEMA4F, CRIP1, PSME2, CDK5, MRPL4, ABCD1, SNPH, PRKCQ, NFYA, CXCR1, CLASP2, DEFB1, SLIT2, TDRD1, INHA, DMGDH, APP, NKX3-1, TLR1, CATIP, WNT7A, USO1, LRRK2, PPBP, PARP10, PPP3CB, RERE, ISG20, BCL2, WFS1, UBE2B, PRKD2, RB1CC1, EFEMP1, IL10RA, DYDC1, PIK3CG, SREBF1, SETD1A, OR5D18, HSD17B4, KIF5A, DYNC1I1, OR10AD1, TNFRSF11A, SOX11, TONSL, DERA, MYO3A, ARRB2, RPS19, POLE2, PFKFB1, NECTIN2, SCARF1, SNCA, SRD5A1, CALCA, GDNF, MRPL41, CYP3A5, TICAM1, VANGL2, RPS7, SDC1, ACKR3, CACNG8, NCOA1, UNC5C, LHX1, PDIA3, FGF13, GDF3, IGBP1, NFKBIA, ENO1, LPXN, GHRL, TIAM2, SIK1, ITGA8, RELA, MTR, PIEZO1, SHANK1, CORO1A, SEMA4B, CXCR5, MMP21, UNCX, PROS1, WASF3, NUP107, BMP2, MAS1, ST3GAL1, EYA1, LAMP2, MAEL, LRRTM3, PDE6G, RGN, TBC1D9B, IRS1, C5AR1, ADH1C, SERPINE2, DSG1, ADCYAP1R1, RPL26, INS, PUM1, CLDN2, CALCR, GIPC1, HTR2A, PLD1, ACVR1, SRSF5, BCR, HBA1, TTPA, SLC1A4, PPARD, ATP13A2, HOXA10, SLC39A5, MOCS2, CXCR3, DOC2B, GALC, SDC2, KIF25, PTPN3, MARCKS, SIN3B, LRTM1, CD247, PROK1, NME2, PARVB, ATG5, SLC26A6, AKR1C1, DACT1, NOTO, SLC26A7, MDFI, ADORA1, HTR2B, STK4, BEST2, DAB2, PEX2, CDK1, UST, SETMAR, CD209, NKX2-5, KARS1, TXN, UBE2F, ISG15, AVPR2, PDGFRB, RAB3A, PER2, CPA3, RBL2, THBS3, RABGAP1, STXBP5L, POLR2J, DGAT2, DPH6, INTS8, PAWR, PSMB2, PLA2G2A, RBCK1, EPHA8, APOBR, GOLPH3, CNOT12, PARN, TAF13, CHRNB2, NUP62, TNRC6C, ESF1, WNT2, ABCA1, HYAL2, IMMP2L, GNAO1, ICAM3, ZNF451, SECISBP2, VEGFB, FCER1G, HAND2, DCTN4, TRAP1, AQP1, GFRA4, ARHGEF11, HNRNPA2B1, PLA2G2E, SMAD3, SPACA5, RAB12, CUL4B, PROX2, SLC17A7, SCT, CARD11, MRPL37, RC3H1, RNF169, FOXC2, CNOT2, CYTH3, RANBP17, ATP1A2, BAZ2A, CTNNA1, B9D2, GLI3, GABPA, ADCY2, TGFBR1, SLC36A1, TLX2, TP73, FOXP1, PTPN6, SLC12A2, CDKN1A, NDUFAB1, FGF19, ENG, MBD3, GRM2, WNT5A, TUSC3, EIF2S1, MKS1, EFNA5, AREG, SRSF10, NMUR1, EN1, MTOR, FGB, SULT1B1, PIK3R1, SOX21, STK39, E2F3, H2AC14, JAK3, CD19, PPIF, TRIM38, ENTPD4, RAP1GAP, SELENON, C2CD4C, CREB3L4, MYH7, VAMP7, TPH2, ADRA2A, MAP2K7, RAET1G, RLIM, HS6ST1, OR5M10, NME8, APOBEC1, SETD3, RPS26, NPNT, TRPM4, RGS20, MPO, ANAPC2, NFIB, SLC25A5, NOS2, EXOSC3, HGF, AMBP, PXYLP1, SEC61A1, RPS21, ADCY4, SLC41A2, NF1, ADNP, F2RL2, SLC5A3, ACACB, ACTR2, STAT5B, TUBGCP3, VAMP3, ARF1, RNF146, QRFP, AMER1, SUV39H1, RPL37, RPL11, PTBP1, POLR2D, KIR2DS5, RBFOX1, CDYL, SLC13A3, KIF5B, ARHGEF3, PEX26, PCDHGA7, KCNH2, DCSTAMP, INO80, AFP, PPP1CB, EDN1, PRKRIP1, VCAM1, NECTIN4, MRPS14, EED, CBLC, CCL13, CRABP2, SLIT1, CFLAR, GNG3, PRKACB, JUND, SPTAN1, IKBKE, WDR93, RAD51C, PRG2, CRIPT, TNFRSF10A, RHOQ, HOXD3, CADM1, ORC3, MED1, PIK3R2, NSMAF, RIPK1, NCS1, HIGD1A, FKBP8, PML, HSD17B13, KIF20A, STARD7, KCNJ12, AMELX, ADA, DCK, DCTN2, TAB2, KHSRP, CYP26A1, SNX3, PMM1, EYA3, SYCP2, RPS15A, DMXL2, TLR3, CAT, POPDC1, TIMM9, PDE6A, EDN2, WDPCP, KIFAP3, SH2D3C, HBEGF, ILK, CBX3, SFRP2, KRT17, KRI1, GRIA1, FASN, PCID2, ANGPT1, PDE6D, ZDHHC21, CDCA8, SRC, PIKFYVE, PITX2, NR4A1, MAPK1, D2HGDH, SNAPIN, EIF2AK4, AP3D1, LYN, ADAM12, SRF, CTSA, ZDHHC19, FSHB, CDH1, GAPDH, CARD10, STRA6, SMC1A, MPV17, HSPH1, HP, KCNJ4, RAB11B, ARSJ, COL9A3, TNFRSF1A, CXCR4, GJB5, LRP1, RIPK3, MR1, PARVG, RPL15, SMAD4, TNFRSF14, WHAMM, KCNQ1, C1QC, BMPR1B, PTGDS, NKX6-1, STAB2, IQCB1, NFYC, AURKAIP1, WNK1, MYOG, PTK2, PTPN11, NDFIP1, SLC25A33, PSMA8, NELFCD, ST3GAL3, MAPKAPK2, RFC2, NLGN1, ITIH5, HSP90B1, DYNC1LI1, SHFL, FXR2, DHRS2, DGKE, ACAD9, SYNJ1, PSMD10, UBC, SCNN1A, SLN, OR56B4, YARS2, GSTA2, XCL1, PNLIP, UNC119B, PRRT2, LILRB2, C4A, PTTG1, UGP2, CD28, PLEKHH2, GNG10, STX1B, IRF3, CENPE, KCNIP3, PHKA2, LAMTOR4, LRP2, SLC9A1, TIMP1, YKT6, SLC26A1, STARD13, TCF7L1, OBSL1, SERPINA1, PLCB4, TXNDC5, WDR82, PTPRZ1, SYNE2, SAMD8, SIX4, PAK4, P2RY2, NUP85, LEFTY2, PPT1, RIF1, SERINC3, SHTN1, EPHA1, TENM2, TRUB2, SMO, GFRA1, MSRB3, APOA1, HOXA5, ENPP1, ST8SIA6, SETDB1, PKD1, NME7, KDM5C, MAP2K4, PCK1, WNT3A, SNRPB, CD34, UNC5A, WRN, RYR3, MBL2, CAPN3, DNAH11, TRPC1, SMG9, MAP1A, FERD3L, CD2AP, GBA1, GOT2, GNB4, TAL1, UGT2B15, LRRTM1, PKMYT1, APOA2, C4B, RSAD2, ADSS1, RAMP2, BGLAP, APOBEC3D, GNAL, ADAM2, CRYM, IRF8, CRYGA, RP1L1, SAR1B, RHOA, SNRPA, CDK10, CEBPG, AP2A1, SCN3B, ERCC8, AOX1, POLR2E, CRMP1, PYGL, WNT3, PIP5K1C, KPNB1, PRKCH, KIF20B, PIGG, NUP188, MAPK13, IL15, NME6, POLB, NES, ANXA2, PCYT1A, CHD1, MOG, MAPK9, POU1F1, NCBP1, ZPBP2, SYTL5, MIA3, TRIM27, FOXB1, CDH3, RPLP2, PPP1R9A, CCL23, JPH3, GET4, TRPC6, ESPL1, H2AC4, PALS1, PTK2B, CSNK1D, PPM1A, SLC8A3, PELP1, OR5D16, VPS4B, COX17, PSMD7, RDH10, SLITRK6, RARA, ABCG8, CCL25, USP54, BCKDHA, PRKN, PIGO, SUZ12, TEFM, ATP1B3, MMP13, PLCL2, AKAP13, PTEN, RER1, EXT1, MAP3K6, DERL3, BGN, CAPZA1, ZP2, MXI1, PLIN5, RHBDD1, PTRHD1, CD2BP2, MSN, KALRN, MYL2, PSMD1, RAB8B, ACTL6A, PSMB1, LMOD2, CD276, H3C11, POGLUT1, ADAMTS3, WNT11, MED12, GEM, VPS45, SLC1A5, H4C11, SLC6A1, CEBPA, SLC6A6, B4GALT2, CLN3, ACTN4, RAB5A, SERPING1, HLA-DQB1, PLA2G4A, DLX1, THUMPD1, EPHA5, SMURF2, CDC20, H4C6, SLC2A14, RAC2, PLAUR, RBM8A, ITGA5, NDE1, MECP2, NT5E, RARB, MICALL1, FZD1, ATP5PB, CNIH2, CHMP5, SELENOS, SH3BP5L, HLA-DRA, RTEL1, IL10, FSHR, HTR3C, FGF23, F11, CXCL13, PSME1, CACNA2D1, CRY2, NSUN2, POLA1, CSF1R, LRRC26, HTR3E, HTRA1, TICRR, RBPJ, ATP1A1, REV1, ANAPC11, STXBP3, GNRH1, CRIP2, RPA1, KCNK15, KERA, LRWD1, HDAC5, SLC17A4, FETUB, RBBP8, SNCB, BUD23, BHMT2, PRKCA, E2F1, ALOX12B, IFT122, ADAM17, GHRHR, CACNA1H, APLP1, CABIN1, CREB1, DPM2, TAF3, RAB18, CPT2, IRX3, ITGB5, DDIAS, MTMR4, SIAH3, ADAMTS10, DNAJB2, RAB1B, RPS6KA6, MFRP, GAL3ST3, IGLL1, ZFP36L2, MTMR3, NCLN, CPLANE2, NTNG2, ZFPM1, EP300, SLCO3A1, ORMDL1, PAF1, WNT6, RANBP3, SPRY4, ERCC4, CNTNAP4, LRGUK, SLC36A3, AGAP1, TMEM235, PI4KA, SLC44A1, ELFN1, GPC6, MYOD1, ADAM10, PLCE1, RNASEL, ETFDH, MAP2K1, ABCB11, FGF21, NIPBL, KCNE2, DHX35, MRPL32, ATP9A, STAM, TERT, MFAP2, TNFSF9, TUBG1, BIRC7, RPLP0, FAR2, BANP, CDC42BPB, SIGLEC15, MMS19, GEN1, NXPH4, CDON, PSMC5, CAMK2G, CDY1, HLA-DPB1, CENPW, LTF, MSL2, DNM2, MEIS2, PICALM, GLUD2, ATP6V0A4, DKC1, NDUFC2, STX3
Column: pone.0200003.s006.txt--Unnamed_73

Paper: PMC6049916 (part 23 of 145)
